Source: Rummagene, which extracts columns of genes from supplementary tables. Genes are given as human symbols even where the study used another organism, and not in the table's order.

Genes (15): NR2F6, MAFB, MAZ, ARNT, MEF2A, ZNF263, TBX21, EBF1, MEF2C, NFYB, PRDM14, KLF5, FOXO3, TF, MYC
Column: elife-102659-fig2-data1.xlsx-Figure_2A-Figure_2_-_Source_Data_1

Genes (198): ICAM1, GK, PPP1R15A, NFKB1, CD83, RELB, IL1B, CFL1, CD48, FCER1G, NBN, IFITM3, APOBEC3A, RSAD2, FGR, KCNN4, LGMN, ITGAX, SDS, KYNU, S100A10, TPM4, ANKRD22, SDCBP, RASGEF1B, MPP1, RNF144B, ZFP36, SLC43A3, PNRC1, C1orf122, CCL7, IRF7, ZEB2, SLC39A8, C3AR1, SLAMF7, IFITM1, NAMPT, CCL8, BACH1, FTH1, MAFB, LACTB, TNFAIP2, TYMP, P2RX4, CCRL2, JUNB, PHLDA2, IFI6, DRAM1, SERF2, FCN1, SQSTM1, EPSTI1, FPR3, CDKN1A, SERPINA1, CD63, TCIRG1, BRI3, ANXA5, KDM6B, CCL3L1, TIMP1, CXCL2, NFE2L2, BCL2A1, NINJ1, MXD1, H3-3B, ATF5, CTSL, SPI1, IL4I1, EMP1, LILRB1, VMP1, DUSP1, SPP1, RNF19B, SLC43A2, KLF6, IFNGR2, EFHD2, PKM, PLK3, CFLAR, CXCL8, GPR84, SOD2, RIPK2, SLC25A37, AQP9, IFI30, SGK1, HCK, CCL3, LITAF, MT2A, CXCL3, SLC2A3, EMILIN2, METRNL, GSTO1, TNIP1, RAB20, LYN, PLA2G7, WTAP, C5AR1, CCR1, LILRB2, UPP1, ATP6V1B2, NECTIN2, G0S2, TRAF1, TNFAIP6, CSTB, CTSB, ATP6V1G1, ISG15, SOCS3, MYO1G, CYSTM1, PDXK, CHMP4B, ATF3, DUSP6, SPAG9, TNF, IER3, ETS2, ATP6V1F, EHD1, TNFAIP3, LIMS1, LHFPL2, ACSL1, NFKBIA, LMNA, CYBA, HIF1A, TNIP3, NFKBIZ, CD44, PSTPIP2, NFKB2, CCL2, VAMP5, ATP2B1, TYROBP, SPHK1, MX1, CD14, LILRB4, CCL4, REL, COXFA4L3, CD300E, PIM3, NPC2, ATOX1, P2RX7, IFI27, WARS1, PTPRE, FNIP2, CEBPB, GBP1, S100A8, TLR2, GCH1, SRGN, IL1RN, PLSCR1, PSAP, GADD45B, RALA, ITGA5, CCL4L2, LGALS1, CXCL10, MARCKS, IGSF6, BCL3, PLEK, S100A11, PLAUR, TNFRSF1B, PTAFR, EMP3, MMP19, FLOT1, S100A9, SAT1
Column: elife-102659-supp1.xlsx-Table_S1-Supplementary_Table_S1_Transcriptional_datasets_used_in_the_present_study

Genes (199): TYROBP, SSB, BAX, GIMAP4, IL1R2, DNAJC15, CLTA, FCER1G, GBP1, CTSB, ACSL1, TNFSF13B, CREG1, FCGR1A, UBE2L6, NAIP, SOCS1, NCF1, MX1, STAT1, SLC39A8, IFITM2, FCGR3A, IFI35, FNIP2, TMSB10, CD14, EMP3, IFNGR2, PSME2, FPR1, BST2, CALM3, FYB1, TYMP, FCN1, LGMN, PARP14, WSB1, SAMD9L, CLIC1, VMP1, ADAP2, IFI16, TIMP1, AIF1, S100A9, CD63, PLEKHO1, STAB1, H1-0, LILRA5, IFI6, UCP2, CTSL, GBP4, CD84, GRB2, IFITM3, SERPING1, LAP3, NAGK, LYN, TPM4, ATG3, DSE, RNASE1, PSMB9, ISG15, C1orf162, TMEM176B, IRF7, LILRB4, S100A8, LILRB2, PLSCR1, DEFB1, IFI44L, PSMB10, LAIR1, IFITM1, SRGN, IRF1, KCTD12, TPM3, ZEB2, GSTO1, BRI3, WARS1, IL4I1, MAFB, FGL2, PLAAT4, BLVRA, TCN2, PSMB3, FLOT1, CFL1, SCARB2, LAPTM5, EMILIN2, IFIT1, CD300A, SERPINA1, LHFPL2, GLUL, RHOG, LILRB1, MX2, ISG20, HSBP1, SIGLEC10, ANXA5, GBP5, CD163, OAS3, RSAD2, CCL7, OAS1, GIMAP7, CCR1, MARCKS, CCL8, CEBPD, NINJ1, CXCL10, TNFSF10, C3AR1, MS4A4A, SIGLEC1, FKBP15, BCL2A1, CALHM6, CTSD, IFI27, HMOX1, BLVRB, SERF2, ANKRD22, FCGR2A, CDKN1A, MNDA, XAF1, CLU, GCH1, OAS2, MS4A6A, CASP4, IFIT3, LILRB3, VAMP5, CCL2, EFHD2, MT2A, SECTM1, NAPA, H3-3B, DYNLT1, ATOX1, HS3ST1, POMP, PRDX1, LGALS9, MPP1, TLR2, CYBA, PSTPIP2, DRAP1, DEK, UBC, EPSTI1, SNX10, GNG5, PLEK, ZFP36L1, IFIT2, CBR1, TAP1, PLAC8, SNX6, LY6E, RGL1, LGALS1, CD300E, IFIH1, HRH2, HAVCR2, RNF213, APOBEC3A, SP110, ATF5, CMKLR1, COXFA4L3, S100A11, SAT1, RNASE2, NMI, S100A10, KLF6
Column: elife-102659-supp1.xlsx-Table_S1-Unnamed_3

Genes (198): TGFBI, AIF1, RNF181, TPM3, VSIG4, CYBA, FPR3, IFI27, CD84, IDH1, ATP6V0B, TLN1, TCN2, CHCHD10, ITM2B, LGMN, TTYH3, SCARB2, CREG1, MPP1, CSF1R, CSTB, PLD3, CTSA, SERF2, LILRB2, GPNMB, GRN, CYFIP1, PLEC, FYB1, TREM2, SIGLEC1, FAM20A, ANXA5, NAIP, FOS, CTSZ, PLA2G7, OLFML2B, PMP22, APOE, MERTK, LY96, RAP2B, CD163, VMP1, ST14, APOC1, MAF, ITGAM, C1QC, CPM, TLR4, MGAT1, ATP6V1F, LRP1, BRI3, AP2A2, NAGK, RBM47, NPC2, ZFP36L1, IFITM3, CLTC, HLA-DRB5, DMXL2, BLVRB, ATP5F1E, COMT, GAL3ST4, RASSF4, SDC3, ITPR2, NRP2, TYMP, MGLL, GNAI2, ZEB2, NPL, SAT1, GLMP, RNASE1, HMOX1, SLCO2B1, HLA-DRB1, MS4A4A, UQCC5, F13A1, PDK4, FOLR2, RENBP, TIMP2, BAX, RGL1, ATOX1, PTAFR, PLTP, HEXA, ADAP2, NINJ1, CCR1, C1QB, PRDX1, MS4A6A, MAFB, ITGB2, LIPA, LHFPL2, COX7B, FCER1G, ANXA2, CTSB, IFI27L2, COX5B, CD36, ATP5PD, FTL, KCTD12, CD81, CAPG, PLXDC2, STAB1, TPP1, CD68, UQCR10, AP2S1, GNS, SH3BGRL3, EMILIN2, CD14, GLUL, CTSD, TSPAN4, HEXB, SPRED1, KCNMA1, CTSS, MACROH2A1, PSAP, MRC1, CCL18, RBPJ, C1QA, MARCKS, UCP2, AP2M1, TMEM176A, GRB2, C1orf162, ENG, ABCA1, FCGRT, H2AJ, EFHD2, CD63, SDSL, CTSC, TMEM176B, MFSD1, ARHGAP18, CDKN1A, AP1B1, ABHD12, TNS3, TMSB10, PLEK, APLP2, CYBB, FCGR3A, LAIR1, CMKLR1, FCGR2A, RNF130, BMP2K, COX8A, CCL2, SGK1, RPS27L, CTSL, NDUFB2, CEBPD, ACP2, LGALS1, RNASE6, KLF6, HCST, SAMHD1, TIMP1, ASAH1, UBC, PLXND1, RAB31, H1-0, LAPTM5, DAB2, IGSF6, LILRB4
Column: elife-102659-supp1.xlsx-Table_S1-Unnamed_4

Genes (165): S100A9, BRI3, CSF1R, CD44, HSBP1, GLUL, ATOX1, PLXDC2, PFN1, SH3BGRL3, EFHD2, LST1, PSMB3, ARPC3, CLEC7A, ATP6V0D1, SAT1, TGFBI, TIMP1, ATP6V0B, LAIR1, PDXK, LAPTM5, TSPO, CD163, AGTRAP, IFI30, ITGAM, CFL1, S100A10, CSTB, AQP9, LAP3, CCR1, H2AJ, IFITM3, S100A4, HCK, MNDA, MYL6, FCER1G, RAB31, SERPINA1, SMCO4, PLEK, CTSS, IGSF6, EPSTI1, IFITM2, CYBB, TMEM167A, C1orf162, CD300E, COXFA4L3, ST14, CEBPB, GRN, ATP5F1E, CALM1, FPR1, SRGN, GPX4, NCF2, CTSH, AIF1, ATP6V0C, CAPG, GRINA, CD68, LRRC25, GLIPR2, NICOL1, BLVRB, CLEC5A, PSMB9, ITGB2, TMSB10, CTSA, VAMP5, CTSL, BCL2A1, CD93, FCGR2B, GSTO1, PSAP, COX5B, S100A6, CTSB, VCAN, CTSD, CEBPD, NPC2, TYROBP, TYMP, RNASE1, LYZ, S100A11, SAMHD1, PLA2G7, ZEB2, GABARAP, SLC11A1, CST3, OAZ1, S100A12, NAIP, FCGR3A, CLU, ANXA5, PLAUR, MRC1, PTTG1IP, ATP6V1F, YBX1, LILRB4, KCTD12, FBP1, COX8A, TXNDC17, GNG5, TPM3, RAC1, UBE2D1, ARHGAP18, MCEMP1, CALHM6, POMP, NOP10, FOS, IFNGR2, PTAFR, LILRB1, FYB1, APLP2, MS4A6A, CD63, CYBA, JUNB, ANXA2, SERF2, SGK1, FCN1, ENO1, COTL1, PSME2, S100A8, CCL2, ASGR1, AP2S1, UPP1, LILRB2, LGALS1, LILRA2, APOBEC3A, SPI1, GRB2, UCP2, FCGR1A, RNASE2, PYCARD, IFI27, CD14, EMP3, MAFB, DUSP6
Column: elife-102659-supp1.xlsx-Table_S1-Unnamed_5

Genes (197): PLAAT3, DOK2, MT-CO2, TRPV2, GPX4, DECR1, TPT1, MME, MT-CO3, GSN, ASAH1, HEXB, LAMTOR1, HLA-DQB1, TXNIP, HLA-DMA, SH3BGRL, ALDOA, CYP27A1, CYB5A, APOE, CLEC12A, CXCL16, S100A6, BHLHE41, MT-ND4, GCHFR, PGD, MT-ND3, GLIPR2, LITAF, GRN, LTA4H, NUPR1, CCDC88A, S100A4, PNPLA6, VMO1, COMT, HSPB1, SCPEP1, LRPAP1, PDLIM1, HLA-DRB1, TNFSF13, RHOB, LMNA, FHL1, ALDH1A1, MGST3, GPNMB, MT-CO1, FABP5, GLRX, APOC1, HPGD, ACOT2, S100A11, HLA-DRB5, ABHD5, ALOX5AP, HNMT, PLBD1, POR, FAM89A, C1QA, CD81, NQO2, TMEM14C, CITED2, RNF149, TFRC, GPD1, ALDH2, OLR1, MCEMP1, PILRA, ELOB, CST3, SDCBP, CD151, SPARC, TMSB4X, INHBA, LGALS3BP, SERPINA1, MT-ND2, PEBP1, LST1, SCD, BCAP31, TSPO, MS4A7, SCP2, TUBA1B, LPL, GLDN, MT-ND1, SPN, AGPAT2, STXBP2, MSR1, VIM, AKR1B1, GSTP1, HDDC2, HLA-DPA1, MTPN, CD74, MT-ND5, ATP1B1, TCF7L2, BBLN, HLA-DRA, CDC42EP3, FBP1, PHLDA3, ACP5, GYPC, PYCARD, EEF1A1, RMDN3, RTN3, FFAR4, LYZ, ALOX5, SNX10, UBB, HSD17B11, SLC11A1, ADAMTSL4, SORT1, VAT1, PFDN5, MT-ND4L, C1orf162, PTMS, FTH1, TYROBP, TREM1, RBP4, AGRP, DST, TRAM1, FTL, CD68, C1QB, MARCO, VSIG4, CAT, LGALS3, PPARG, HLA-DQA1, C1QC, FLNA, GRINA, RETN, DUSP1, SLC7A7, CSTA, LRP1, FOLR3, HLA-DPB1, CFD, RTN4, CEBPB, FABP4, FDFT1, HP, CYB5R3, MLPH, CD52, NCF2, PLIN2, ABCG1, SEC11A, SVIL, RHBDD2, FCGRT, CD9, PCOLCE2, PNPLA2, MT-CYB, TGOLN2, TKT, CTSZ, AMIGO2, PECAM1, STMN1, TSPAN3, SPI1, VASP, RGCC, H2AZ1, S100A13, STAC, AKR1C3
Column: elife-102659-supp1.xlsx-Table_S1-Unnamed_6

Genes (197): COMT, VSIG4, CDCP1, HLA-DRB1, CFD, TSPAN4, CD68, PLIN2, ALAS1, MS4A7, GLRX, TREM2, HLA-DQB1, ALDH2, STX11, PLD3, HERC5, EDEM2, LIPA, FCER1G, CD9, CCL18, S100A11, C3AR1, APIP, BRI3, ABCG1, HLA-DPA1, PPDPF, FN1, SCCPDH, PLAAT3, CD151, YBX1, HLA-DRB5, BCAP31, FABP5, PPARG, CYP27A1, TRAM2, S100A13, INHBA, CTSD, RBP4, UBB, PRDX1, VAT1, IFIT3, CTSL, SERPINA1, IFI30, HLA-DQA1, ACP5, MCEMP1, C1QC, TSPAN3, TMSB10, FABP4, SLC11A1, LY6E, HLA-DMA, CD83, ACSL1, SDCBP, LYZ, ASAH1, NEXN, ANXA2, SIGLEC1, APOE, OSBPL1A, PHLDA3, SCD, CTSS, LAMP1, SNX10, CARD16, CD74, GCHFR, LGALS3BP, MARCO, LGALS3, NUCB1, OSCAR, PILRA, PLAUR, IFIT2, SLC31A1, FAM89A, IFI6, ACOT2, GAA, MS4A4A, MLPH, ALDH1A1, PSAP, GRN, IFIT1, FCGRT, TREM1, DAB2, MCOLN1, HLA-DPB1, ARRDC4, NENF, ATP1B1, CD81, RMDN3, CES1, APOC1, TIMP2, ACTN1, ATP6AP1, IGSF6, SIDT2, MSR1, FTH1, BCL2A1, TXNIP, OASL, AXL, GPNMB, CXCL16, WARS1, VMO1, NUPR1, OLR1, SCIMP, C1QA, TGM2, HNMT, ALOX5AP, GLIPR2, CSTB, LY86, LPL, C1QB, GRINA, ADTRP, TMSB4X, PTMS, CYB5R3, MGST3, AGRP, C5AR1, ITM2B, SECTM1, GM2A, FCGR1A, LTA4H, GNPTG, SERPING1, TXN, PDE4DIP, CDC42EP3, TYROBP, CST3, HLA-DRA, HLA-DMB, GYPC, FTL, CTSC, MRC1, CYB5A, ATP6V0C, MNDA, CAPG, PLBD1, FBP1, GLUL, CTSZ, LRPAP1, HEXB, ALOX5, PTPMT1, MDK, FCGR3A, TSPO, DEFB1, TNFSF13B, TFRC, B2M, ANXA5, CTSB, CD63, SCPEP1, TNFSF13, SCARB2, LAMP2, BLVRA, PDLIM1, AKR1B1, RAB13, TENT5A, GPCPD1, PCOLCE2, PPIC
Column: elife-102659-supp1.xlsx-Table_S1-Unnamed_7

Genes (100): BAZ1A, APOBEC3A, VCAN, GBP4, ACTB, TYMP, NFKBIA, HIF1A, SAT1, ATF5, SELL, LMNB1, S100A9, MXD1, IFIT3, LILRA5, ANXA2R, SGK1, VAMP5, S100A8, IFITM1, SRGN, EPSTI1, ISG20, MT2A, CD300E, IDO1, CXCL10, TNFSF13B, CLU, IRF7, DUSP1, GBP1, SLC25A37, SERPINB9, DEFB1, TIMP1, HES4, RNF213, DUSP6, CCRL2, S100A12, PLEK, COXFA4L3, NAMPT, KLF6, H3-3B, WARS1, RSAD2, CALHM6, MX1, SOCS1, CCR1, CYP1B1, NINJ1, GBP5, SMCHD1, CCL3L1, TNFSF10, CCL8, IFIT1, IER2, CCL2, CCL3, CCL7, HERC5, IFITM2, BCL2A1, CCL4, IL1R2, PTPRE, ACSL1, LILRB2, MX2, HPSE, MAFB, LCP2, IFIT2, FCN1, IL1RN, CXCL11, ISG15, ZFP36, JUNB, RIN2, FFAR2, RIGI, FOS, NCF1, IFITM3, GCH1, SERPINB1, CD48, TPM4, ELF1, CCL4L2, CD69, FPR1, LILRB1, TAGAP
Column: elife-102659-supp1.xlsx-Table_S1-Unnamed_8

Genes (98): DUSP1, ATP6V0C, ISG15, NINJ1, TAOK1, LAP3, IER3, EMP1, ZFAND2A, STAT1, HSPB1, RGL1, HSPA1A, HSPA6, SPP1, DYNLT1, FKBP4, CCL8, HMGA1, IFI6, PSMB9, IL4I1, HSP90AA1, JUN, NFKBIA, DNAJA4, ELOC, CTSL, DNAJB1, JUNB, CCL7, CTSB, CXCL10, TNFSF13B, LYN, MT2A, IFITM1, CCL3L1, MAFB, GBP5, HSP90AB1, IRF1, CCL2, BAG3, UBE2L6, IFITM3, UBC, RSAD2, ANKRD22, CCL4, PPP1R15A, TIMP1, TMT1B, GADD45B, PHLDA2, SOD2, MX1, SAT1, FNIP2, GNG5, MT-ATP8, BCL2A1, ATP6V1G1, MT-ND4L, CD300E, TXN, TNFAIP3, H3-3B, MARCKS, HSPE1, SGK1, CALM1, SLC39A8, PIM1, CALHM6, LILRB4, S100A10, H2AC6, HSPA1B, SQSTM1, NME2, COXFA4L3, ANPEP, FOS, CD163, KLF6, TAP1, CCL3, TYMP, HSPH1, HSPA8, SERPINH1, IFI27, DEFB1, CCL4L2, IFI30, CXCL8, VAMP5
Column: elife-102659-supp1.xlsx-Table_S1-Unnamed_9

Genes (99): ADAM8, HIF1A, UGCG, PLTP, TPM4, C1orf54, RNASE6, HAVCR2, LMNA, CREG1, SEMA4A, SLC16A10, LILRB4, DCXR, FABP5, GPNMB, MMP19, TAOK1, ABCA1, SGK1, TGFBI, CTSZ, IQGAP2, SMIM3, CTSL, MPP1, B3GNT2, IFI27, GNS, SDC3, FAM20C, TMEM176A, SDS, TTYH3, STAB1, OLFML2B, RAP2B, RNASE1, CTSB, MARCKS, PLA2G7, EMP1, LAG3, PLD3, NPC2, MGLL, CALR, ATP6V0C, CD276, LIMS1, IFI30, ZNF638, RGS1, CREM, ZFP36L1, MS4A4A, CD163, ATP2A2, NRP2, SDC2, MMP14, MFSD1, RNF130, CD68, PMP22, HMOX1, TSPAN4, SMPDL3A, NME2, ANXA4, LGMN, SOD2, CD72, CD84, TMEM176B, GALM, C1QC, GM2A, GPR183, NPC1, RALA, NR1H3, ATOX1, GPR137B, A2M, CTSD, ARL4C, BASP1, FNIP2, SPP1, SOAT1, HSP90B1, LHFPL2, MACF1, FPR3, CCL18, SDSL, KLF6, ACP2
Column: elife-102659-supp1.xlsx-Table_S1-Unnamed_10

Genes (97): TFRC, TMBIM4, FABP4, C1QA, LST1, RPL10, RPS10, APOE, RPS27A, LDHB, RPL31, RPL3, VMO1, TOMM7, RPL34, RPS25, RPS14, ACP5, MSR1, CFD, RPL36A, NDUFB8, HLA-DRA, RPS17, TSPO, RPL35, RPL10A, RPL27A, CSTA, RPLP2, CALM2, RPS18, RPL5, RPL15, NDUFB1, MARCO, JAML, HLA-DPA1, HLA-DQA1, CES1, EIF3E, ALOX5, RPL21, RPL27, RPS19, ALDH2, RPS2, RPL7, APOC2, STMN1, NDUFA13, RPL26, RPL17, NDUFA11, ATP1B1, RPS6, MGST3, HLA-DMA, HLA-DRB5, RBP4, UQCRB, COX7C, MCEMP1, RPS5, S100A13, VSIG4, FBP1, HLA-DPB1, RPS11, RPL37A, TMSB4X, LYZ, RPS20, C1QB, CRIP1, RETN, LTA4H, RPL38, RPL13A, UBB, RPS27, CD9, RPS29, INHBA, APOC1, SCD, RPS15A, NUPR1, RPS4X, ALOX5AP, RPL23, RPL23A, CD52, HLA-DRB1, MRC1, HLA-DQB1, GCHFR
Column: elife-102659-supp1.xlsx-Table_S1-Unnamed_11

Genes (115): FAU, S100A12, ELK3, SUB1, PTPRC, SRGN, EFHD2, TNFSF10, VSIR, GBP1, SKIL, CORO1A, CEBPD, SLC38A2, VCAN, TMEM167A, H3-3B, DSE, FGL2, CD93, CLU, CSF3R, DUSP6, ACTB, LYZ, CKAP4, IER2, C3AR1, SERPINB1, HPSE, MARCKSL1, CD55, IER3, HNRNPA2B1, FOS, NFKBIA, SERPINB9, PTPRE, PLAC8, GAPDH, POU2F2, GCA, PRELID1, MCL1, TNFSF13B, SOD2, LCP1, SERP1, SLC2A3, ADAM19, FCN1, FPR1, ARHGDIB, S100A8, NAMPT, CDA, SAMSN1, CD14, MXD1, AIF1, GAPT, MNDA, STXBP2, STK17B, ZFP36, LRRK2, LST1, SLC25A37, CCDC69, NUMB, H3-3A, APOBEC3A, USP15, TIMP1, CD300E, ITGB2, ASGR2, CFP, ICAM3, IRF1, EIF1, TYMP, RPS9, NCF1, TPT1, LILRA5, FPR2, RIPOR2, RNASE2, SP100, VAMP5, LILRA2, JUNB, PLP2, IFNGR2, CCR2, GLIPR1, IFITM2, CRISPLD2, FYB1, LILRA1, S100A9, ACTG1, GMFG, EGR1, LILRB1, HCLS1, BACH1, IRF2BP2, SELL, LILRB2, S100A4, COTL1, IFITM3, TLR2
Column: elife-102659-supp1.xlsx-Table_S1-Unnamed_12

Genes (99): NHP2, FCN1, SFPQ, SERBP1, ALCAM, TMT1B, CD44, BASP1, AIF1, APRT, CD300E, HMGB1, KCTD12, CYBB, RPL35, SRSF7, RPLP2, H3-3B, CYRIB, CLEC5A, MACROH2A1, EMP3, SET, ZEB2, RPL27, RPS28, CCL2, LIMS1, KCNJ15, EMP1, SNRPF, PIM1, DSE, GAS6, ATP6V0D1, SNRPE, SAMHD1, RPS26, SRSF3, GPR84, CALM1, CORO1A, CD93, MBNL1, SH3BGRL3, GNAQ, STAB1, PTPRE, MPEG1, MT-ND1, CLEC10A, SPHK1, RBM3, ARPC5, RPL41, VCAN, MERTK, ELK3, TYMP, RPL9, RAP2B, ANKRD22, ATP6V1G1, RPL36, TLR2, RPL38, HNRNPDL, HNRNPA2B1, FCGR2B, PTMA, CCR5, RPS29, RNASE2, CEP170, HNRNPA1, CLU, SNRPD3, LDLRAD3, S100A12, NME1, RPL23, AQP9, DPYD, S100A8, RPS8, IER3, ACSL4, DDX21, RPL8, TIMP1, OLFML2B, APP, VMP1, SNRPD1, ACTR2, DNAJC8, DDX5, RPL14, CCR2
Column: elife-102659-supp1.xlsx-Table_S1-Unnamed_13

Genes (234): HAVCR2, DYSF, CD48, SLC38A7, TCF12, TMEM123, ASAH1, SOAT1, SDC3, FZD2, HMOX1, CLTC, MACF1, NPC1, TNS1, TPD52L2, ARL4C, SGK1, HGF, LILRB2, AP2A2, SEC61A1, GASK1B, SLC1A3, TMIGD3, ABCC5, EPHB2, ADM, KCTD7, FEM1B, FRMD4B, DNPH1, CYFIP1, NAGK, PLD3, CYBRD1, IQGAP2, SYNE1, NRP2, SLC36A1, NINJ1, GRAMD4, ADORA3, SCARB1, MPP1, TSPAN4, STAB1, CTSB, LAPTM5, KIAA0930, LAMP1, BASP1, TDP2, TNFRSF14, HS3ST1, PXN, PABPC4, IL6R, TCN2, PLEKHA2, ENPP2, ACP2, SWAP70, DAB2, FAM20A, SDS, APOE, BMP2K, PITHD1, C6orf62, A2M, ME2, TNFRSF1B, GAS6, SLC23A2, RALA, ECM1, GPNMB, ADA2, RGL1, RAB42, TMT1A, SLC40A1, SMS, CCR1, PRCP, TPCN1, CD4, GSDME, SMPDL3A, MGLL, PLA2G7, SMIM3, LIMS1, TRPS1, MYO5A, TGFBI, NPL, WIPF1, TTYH3, SLC30A1, MERTK, LACC1, LGMN, UQCC5, MARCKS, MACROH2A1, CSF1R, LHFPL2, KCTD12, SCARB2, FNIP2, STARD13, TMEM37, TMEM176B, MAFB, CHST13, AHNAK, BLVRB, ATP6V0A1, HELZ, CD163, CTSD, MS4A6A, ETV5, SOD2, GALM, CYB5R4, RNASE1, HIF1A, CD14, ADAMDEC1, TRIM47, ATP6V1C1, ATP2A2, TMEM176A, CD84, FMN1, HAMP, GNS, HM13, FAM20C, CREG1, RPN1, FCHO2, TYMP, MTSS1, GNB4, ITGB2, LIPA, MPEG1, PSAP, CPM, GM2A, NPC2, IL4I1, GAL3ST4, SLC26A11, SLC18B1, RASGRP3, TPP1, LILRB4, CTSL, MEF2C, TUBA1C, RAP2B, CDV3, MYO7A, RAB3IL1, GPR34, EDNRB, BCAT1, CCR5, OLFML2B, CMKLR1, MFSD1, CADM1, AP1B1, SELENOP, ASPH, CYTH4, UBE3A, CALU, CALM3, ADAP2, MAF, KITLG, ZFP36L1, FOLR2, PLXND1, SPP1, ZNF703, DOCK4, CCL13, GAS7, PMP22, F13A1, CANX, GLMP, FYB1, OTOA, METRNL, MS4A4A, LRRC25, LILRB5, GNPTAB, IL10, GNPDA1, ATP6V1B2, C3AR1, NABP1, IGFBP4, RARRES1, FPR3, SAT1, EMP1, UCP2, PLBD2, RNF130, IDH1, RAB5C, SLAMF8, NR1H3, PLTP, PLXNC1, SLC38A6, ADAM9, NAIP, ITSN1, CCL2, ITGA9, CD180, AMDHD2, ABCA1
Column: elife-102659-supp1.xlsx-Table_S1-Unnamed_14

Genes (242): AKAP5, ABCG2, ICAM2, MPZL2, ROGDI, CD74, NUPR1, NCF2, FHL1, LPL, AKR1C3, ABCG1, CORO2A, ESYT1, PGM1, GYPC, MACC1, ECSCR, DLC1, AXL, HLA-DQB1, ALDH2, ENPP4, IL17RB, SOWAHD, MARCO, TBC1D10C, CYB5A, SPN, FILIP1L, CHDH, MGST3, NNMT, CENPV, RDH10, HLA-C, APOC1, FTH1, HLA-F, TMEM53, CARS2, ATL1, BBLN, IDH1, TRPV2, ECHDC2, OPN3, CYB5R3, MYB, HLA-DPA1, FBP1, LDHB, SLC27A3, ANXA11, LIPA, CLDN23, NOP10, PTPN22, FABP4, MYDGF, TGM2, ETHE1, TMSB4X, CHCHD10, BCAR3, BACE1, HCAR2, SORT1, TXNIP, ANOS1, ABCC3, GLDN, PDLIM1, MPC2, LRPAP1, GALNT12, PTPMT1, ACVRL1, CYP27A1, PEX14, RBP4, ABHD14A, H2AZ1, DDIAS, ATP1B1, TST, LGALS3BP, TCF7L2, ZNF706, MPC1, HSPB1, HLA-DRB5, PNPLA3, HMOX2, MRC1, EVL, ZMYND15, MINK1, ERP29, PPIC, PRCP, CEACAM21, YARS2, ALAS1, APIP, PHLDA3, MGST1, GABARAPL1, HPGD, SVIL, CTSC, HADH, POR, COMT, HLA-DMA, NMB, MYO6, FFAR4, TLCD2, PTMS, KAZN, CES1, HILPDA, GPATCH11, TFRC, REEP5, FN1, BHLHE41, GPRIN3, CHST12, TNNI2, FAM89A, KAT8, AQP3, VTN, GATA3, MLPH, SERINC2, AOC3, TANC2, DHCR24, PDCL, IL7R, CD81, GPX3, CD52, MS4A7, RGCC, TMEM91, VMO1, LIMA1, CRIP1, CXCL16, CLDN7, ALOX5AP, HLA-DRB1, MOB3B, ALDH1A1, HLA-DRA, TEX14, B3GNT7, NT5C3B, ACO1, CFD, APOL4, CDCP1, CDC42BPB, MDH1, DNAAF4, ACP5, STON1, AVPI1, VSIG4, TNFSF12, DTX4, SCCPDH, SPRY1, STAC, PROS1, GSN, ARHGEF28, ECH1, HCAR3, HLA-DQA1, C1QB, CD9, APOE, CAT, GSTP1, CPE, ACOT2, PEBP1, FIG4, PKIA, ADTRP, CLCN4, ACACB, PLAAT3, HLA-B, DCSTAMP, ABHD5, ITGB8, PCOLCE2, AMOTL1, TXN, TREM2, PHYH, DIXDC1, FGD5, CPM, AGRP, ACOT4, HDDC2, COL8A2, COLEC12, TTC39B, HLA-DPB1, PPARG, RMDN3, S100A13, UBB, ID3, RBMS2, SERPING1, RETREG1, AMIGO2, STMN1, PLIN2, SH3BP5, C1QC, PPP2R3A, BSG, SPOCD1, GLRX, CCL23, LY6E, INHBA, UNC5B, C1QA, GCHFR, PRDX1, CITED2
Column: elife-102659-supp1.xlsx-Table_S1-Unnamed_15

Genes (109): ARHGEF35, PILRA, BHLHE41, MYO6, MME, UNC5B, GALNT12, HLA-DQA1, FTH1, PEBP1, TLCD2, MSR1, MYL12A, HPGD, PDLIM1, SERPING1, CPE, EVL, ATP10A, SPN, HILPDA, IDS, PROS1, CD52, NEIL2, RND3, TSPAN3, FAM89A, ANOS1, VMO1, HLA-DRA, WWTR1, ISCU, OPN3, MLPH, ECSCR, NMB, DNASE2B, RHOB, CARD16, C1QC, AXL, LPL, ARHGAP6, AQP3, INHBA, AOC3, SELENOM, CFD, IL17RB, RASSF8, NUPR1, CTSW, CD81, TCEA3, PPIC, CES1, SNX2, ACO1, FHL1, S100A6, C1QB, SCD, TFRC, TXNIP, REEP5, MACC1, AMOTL1, S100A13, AKR1C2, HCAR2, AKR1C3, GPD1, FABP4, HLA-DRB1, CHDH, EPB41L4A, SLC47A1, CD74, GSN, B3GNT7, ATP1B1, ALOX5, PHLDA3, CENPV, CDC42BPB, GNG12, TMSB4X, PNPLA6, GLDN, DOK2, DST, PCOLCE2, ENPP4, HLA-DPA1, ADTRP, ALDH1A1, RBP4, LGALS3BP, FFAR4, GABARAPL1, ITM2B, TREM1, ACOT7, TBC1D4, PTMS, KMO, PLAAT3, MDK
Column: elife-102659-supp1.xlsx-Table_S1-Unnamed_16

Genes (443): CHAF1A, SLC25A5, SPC25, RECQL4, CEP295, GLRX5, CCDC18, PGP, CEP152, XRCC2, BARD1, PCNT, CENPU, AURKA, DIAPH3, PLK4, ERI2, MZT2B, CLSPN, C4orf46, PIGX, KIF11, TCF19, BUB1B, C21orf58, TAGLN2, KIF18A, HMGB3, HAT1, EXO1, BCL2L12, CDCA2, C1QB, CKAP2L, C9orf40, FAM111A, DCTN3, H1-5, DNA2, POLA2, HMGB1, PTMA, SGO2, CDC45, LRR1, POLD2, TMEM97, CENPA, CEP44, NASP, MCM6, NCAPH2, FHL1, NUDT1, GGH, IQGAP3, CEP128, NEIL3, ESPL1, FIGNL1, HINT1, SUPT16H, CHEK1, CIP2A, POLQ, LSM5, SLC2A4RG, CCDC14, DNAJC1, CDKN3, RACGAP1, RAN, H2AC12, RAD21, MCM8, ZWINT, CENPP, APOLD1, SKA2, FANCI, CDC20, MAD2L1, WEE1, DSN1, SAC3D1, MCM10, DYNC2I2, GPSM2, MELK, CDK2, FDPS, H3C8, DDX39A, LIN9, H1-3, CENPL, RDX, EXOSC8, GINS1, TOPBP1, LDHB, NCAPG, PXMP2, PCLAF, CCP110, KPNA2, DTYMK, PAFAH1B3, HNRNPR, SHCBP1, E2F1, LMNB1, MCM2, STIL, NDC80, IFI27L1, CENPF, TFDP1, NUP210, CKS1B, NUSAP1, PRPS2, ARHGAP11A, NUCB2, NEK2, RPA3, WDR62, DHFR, CDC6, LSM2, CKAP2, GEN1, KIF18B, POC1A, EMC9, ASPM, NSD2, PKP4, SMC1A, SNRNP25, CBX3, DNMT1, ANLN, TIMELESS, H2AZ1, FFAR4, VDAC3, ACYP1, MPHOSPH9, H2AZ2, TPRKB, KIF20A, TRIM59, GALNT12, SIVA1, ESCO2, FEN1, CPAP, TTC39C, FANCL, RANBP1, TACC3, SMC2, PDLIM1, RPA2, TMEM106C, RFC4, PTTG1, HP1BP3, PRRG4, UBE2T, GLO1, DEK, CBR3, SPATA33, UHRF1, SUMO2, S100A13, CENPN, SAE1, MNS1, PRIM1, EFCAB11, CDCA5, E2F8, PTMS, H4C3, CEP55, PHF19, CBX5, RMI2, DONSON, SKA3, TTF2, ACOT7, MASTL, ATAD5, ORC6, PCNA, PLP2, ZGRF1, FIRRM, NCAPH, NRGN, OIP5, YWHAH, TIFA, POLE3, SPAG5, SRPK1, COMMD4, UBE2C, DSCC1, CCHCR1, CENPE, CDKN2D, POGLUT3, CCNB1, SASS6, RRM1, HLTF, RRM2, HAUS8, AURKB, MCM5, KNSTRN, SHMT1, SNRPB, TUBB6, CARHSP1, NETO2, EZH2, HMGB2, NUF2, LDHA, TYMS, RAD51AP1, TUBA1B, TUBB4B, CHTF18, CDKN2C, CENPK, RPL39L, DBF4, RAD51C, PPIH, HNRNPAB, DEPDC1, NFATC2IP, CKS2, CCNA2, ANKRD9, OXCT1, FADS1, PRC1, MIS18A, MGST1, ZNF93, DCK, HYI, MXD3, CTNNAL1, ENY2, MYBL2, MIS18BP1, TRIP13, ILF2, SKA1, BUB3, HADH, HMMR, PSMC3IP, SNRPD1, POLE2, KIF14, LMNB2, BRCA2, USP1, CEP57L1, RAD18, NAP1L4, ACTL6A, DDB2, CDK1, COQ2, TPX2, MRPL51, POLD3, CCNF, PRIM2, CENPM, RALY, CDT1, ATAD2, BTG3, RBP4, FBXO5, SMCHD1, CDCA7L, KIF23, EXOSC9, WDR76, TDP1, GMPS, SLFN13, H2AX, ECT2, TMEM160, MAGOHB, PSIP1, DNAJC9, MCM7, NUCKS1, PLK1, TRIOBP, ANAPC11, NIBAN1, PPM1G, MTFR2, IDH2, WDHD1, GMNN, UBE2S, PRR11, RFC3, ZDHHC12, PPIC, FANCG, PSMC3, HMGN1, H2AC11, TMPO, PRKDC, LRP11, HERC5, MZT2A, DUT, NUPR1, RBBP7, RFC5, KIF20B, KNTC1, TK1, DLGAP5, BIRC5, TPR, PHGDH, RCCD1, ANP32B, NCAPD3, TOP2A, LSM4, SACK1D, SPDL1, CENPX, CALM2, CDCA3, KIF2C, STMN1, BRCA1, CENPS, VRK1, BLM, MCM3, TROAP, MAD2L2, PBK, CEP78, ERH, KIFC1, GSTP1, PPP1CC, TTK, KIF4A, IFT25, SMC4, CENPH, ZWILCH, RBBP8, HNRNPA2B1, RHEB, GINS2, HMGN2, SMC3, ACAT2, HJURP, FAM111B, MCM4, SLF1, CCDC34, PARPBP, FOXM1, FN3KRP, CDC25B, TEX30, HACD3, NET1, MSH2, AMOTL1, PKMYT1, ASF1B, TUBB, SAP30, NCAPG2, CDK5RAP2, KIF15, KIF22, KNL1, ALDH7A1, PHLDA3, MKI67, HIRIP3, LSM3, H2AC16, LIG1, MZT1, CDCA8, CENPW, PARP2, NR2C2AP, BUB1, ANP32E, SNRPG, TMEM107, NCAPD2, GTSE1, ITGB3BP, ASRGL1, RASSF8, INCENP, DEPDC1B, RMI1, SGO1, MND1, HELLS, FANCD2, VPS29, CEP57, RFC1, CCNB2, TUBG1, PRPSAP1, HNRNPA1
Column: elife-102659-supp1.xlsx-Table_S1-Unnamed_17

Genes (141): MAFB, HES1, AIG1, GPR155, GADD45B, CD163L1, ZC3H12D, IL18BP, ZFP36, GAL3ST4, FUCA1, FCGBP, AHRR, IL10, HPSE, TSPAN4, CFAP61, FOSB, EGR1, GIMAP5, SLC9A9, IGFBP4, MRO, FBLIM1, GAPT, COL23A1, F13A1, LILRB5, RAB3IL1, FOLR2, RND3, ADGRE1, MPEG1, HEY1, LTC4S, GAMT, KCNMB4, PGGHG, LGI2, PID1, CRYBB1, CACNA2D3, CD244, DLL1, CYP2U1, NISCH, RNASE1, ABLIM3, NR4A1, RNASE2, HTR2B, CD163, CRHBP, TMEM37, TMEM86A, CXCL9, CNRIP1, SELENOP, KLF12, CXCL12, GALNT14, STAB1, CCL2, SLC46A1, COLGALT2, MYO7A, SDS, RGL1, DEPTOR, CXCL2, CD93, CD209, STARD13, C1QC, CADM1, SECTM1, OLFML2B, NR1D1, FPR1, PTGIR, FBLN5, CD28, MS4A6A, HS3ST1, INPP4B, FARP1, CFP, ABLIM2, SLC22A23, DDIT4L, SCAMP5, HS3ST2, GSDMA, EDNRB, CFD, CCL4, LGMN, OLFML3, TLR7, GLYATL1, GPR183, EGR3, MTSS1, SGPP2, SELENBP1, TMEM119, PGA5, HGF, SERPINB2, PTPRN2, LACC1, ADIRF, ARL4C, CCL8, ALK, GNG2, MERTK, NR4A2, CD38, IER3, GPRC5B, GATM, CXCL10, ZNF503, ASGR2, GHRL, P2RY8, PTGS2, MARCKS, ADA, CRACDL, GFRA2, THBD, P2RY6, OAF, SLC40A1, CMKLR1, ADORA3, KCNJ5, IGF1, C2
Column: elife-102659-supp1.xlsx-Table_S1-Unnamed_18

Genes (141): MYO15A, WNT11, TMEM130, SLC1A2, C9orf57, AK4, CCR2, FAM135B, COBL, S1PR4, VSX1, EGLN3, PITX1, NANOS1, HES2, ALOX5AP, KANK4, HPGD, ADAM12, TEAD3, CCND2, C1S, CCL17, NDP, MCEMP1, NPR1, SORBS1, NEDD9, CYP27B1, PRRX2, TCF7L2, ABCA6, FAM124A, LAMP3, FGD5, ENTHD1, SLC30A3, SLC20A1, SLC38A1, CLEC12A, SARDH, ELOVL7, TSPAN2, TDRD9, CLDN1, FANCE, MMP12, CRIP1, HSD11B1, GJB2, DCLK2, SERPINI1, OLR1, TACSTD2, SLC1A7, GPER1, SOBP, CCDC102B, SETBP1, PDGFRB, SERPINE1, CRLF1, VASN, CSGALNACT1, TMTC1, RAB11FIP4, CD1C, CD1B, CCL22, FBXL16, C1RL, TSKU, CD69, PPP1R13B, DEPP1, CA12, NDRG2, PRSS21, CAMP, GXYLT2, ACTA2, FLT1, PODXL, TMEM45B, ETNK2, PTPRF, PROC, CSRP2, ALDH1A2, SYTL1, FBXO15, DCSTAMP, SYNJ2, CYP4F22, SLC28A3, OVOL1, ZBTB8A, DLC1, PCOLCE2, RASL10A, ZNF366, AQP3, TIE1, SLC24A3, AR, CSF1, QPCT, BHLHE41, GALNT12, CHI3L2, TM4SF1, CLU, FA2H, ECSCR, CD226, INHBA, VIT, ASAP2, FBXO2, KANK3, CD1E, DIRAS2, TTC39B, ADGRA2, SPN, DSP, CAPN11, ARHGEF28, STAC, RAP1GAP, TRIM54, CLIC3, FAIM2, CREG2, KRT79, NFE2, PDLIM4, CLDN14, CX3CL1, MFAP4, PTGDS
Column: elife-102659-supp1.xlsx-Table_S1-Unnamed_19

Genes (105): MCC, PLXDC1, RNF152, CERS4, LCA5, PLCD4, CYP2U1, EFCAB12, SDS, CEBPE, C10orf105, CD93, GTF2IRD2B, TTYH2, PTGIR, PMEL, TBATA, LYPD3, RNF150, L1CAM, PTPRN2, GNG2, GCAT, TMEM220, HPSE, CXCL9, CARMIL2, ZNF33B, ARL4C, PLEKHG6, IRAG1, CTTNBP2, MYLK3, BNC2, TTN, TNIP3, ADAT3, CACNA2D3, ITGA9, CD38, SEMA4C, RPGRIP1, ADA, MYLK, RBM44, IL12RB1, MAST1, PGGHG, NHEJ1, EYA2, FAAH, ADGRE1, PID1, FBN2, DACH1, ETV1, DUSP4, HERC3, HS3ST1, MTSS1, PRLR, GALNT14, EDNRB, KCNH4, AUTS2, CCDC136, SECTM1, IL10, FAM174B, ICOSLG, MARCKS, CLEC4G, TMEM119, IL7, STAB1, SEMA6C, MEST, S1PR1, WDR17, GAD1, PDE7B, MLC1, TNFAIP2, HMCN1, MAP3K9, LRRC4, DRC10, FBLIM1, INPP4B, FAM177B, TRIM50, TNNC2, RHPN2, PTPN14, PRDM1, ADGB, IFITM3, PRR5L, STARD10, CFAP20DC, GRIP1, TNFRSF8, GNAI1, APBB3, TPST1
Column: elife-102659-supp1.xlsx-Table_S1-Unnamed_20

Genes (164): VWCE, RGCC, KDR, CARMIL1, S1PR4, CUBN, MAP3K7CL, RAP1GAP, OLR1, CLEC4D, ISYNA1, LYPD5, MDGA1, TMEM217, MYRF, CXCR1, SLC1A2, SLC25A29, FZD4, SETBP1, ARFGEF3, PHLDA2, SLC24A3, SLIT3, GAREM2, ITGB4, PLEKHA6, NOS3, MARCHF3, NFE2, LGALS2, TMEM52B, CAMK2B, SERPINA1, CDKN2A, RAB17, DNAH3, TCF7L2, FOLR3, OSBP2, TMTC1, KCNK5, PIM1, PLIN4, ADORA1, ADGRE3, EPB41L4A, CCR2, TRAF3IP2, INHBA, CAPN11, SACK1G, AMZ1, COL1A1, C1RL, AIM2, ITGA1, FAT1, ABCB1, BEAN1, TNFSF14, PROC, SERPINE1, MCEMP1, NPAS2, GGT5, TSPAN2, KLHDC7B, COL5A3, ENAH, CEP70, KCNJ15, PDGFRB, PPP2R2B, COBL, PADI2, CA12, ANKRD20A1, ODAD4, COL22A1, TRIB2, ENHO, CLEC12B, BATF3, DBN1, ARAP3, CES1, TPD52, CREB5, GRHL1, ID2, MSC, CLSTN3, BCL2A1, CD72, PPFIA4, FYN, DPYSL3, TMEM132A, C1S, NRGN, GABRR2, TRAF4, ATG9B, FAM135B, IRS1, SLAMF1, GPA33, ATP2A3, AKAP12, MYO7B, ALOX5, CLEC6A, SEPTIN4, ITGA5, ARMH1, DPYSL4, SYTL1, PTPRH, HILPDA, COL15A1, IL18R1, TRIM7, CCND2, ADAM19, KRT18, ATP1B2, S100P, SYNJ2, ALPK3, TMEM45B, COL27A1, FAM110B, MACC1, HP, SLC2A1, PLEKHN1, CHRD, TNNT1, SEC14L2, ENTREP1, LAMA3, ANKRD55, KRT80, CD69, SULF2, PLD4, AQP9, RHOF, NRIP3, RHBDL3, TNFRSF12A, MCF2L, ANK1, DSP, KCNA2, WARS1, RAB15, BPI, POMC, RIPOR2, APOL4, GIPR, FAM124A
Column: elife-102659-supp1.xlsx-Table_S1-Unnamed_21

Genes (169): CALHM1, COL8A2, CCL17, OLFM2, TRIM54, LGALSL, NOTCH3, IL7R, SPTBN2, AKAP5, FLT1, TTC39B, PDLIM4, ADAM12, SCG5, SYNC, FANCE, DCDC2, TCEA3, H2AC16, RHBDF1, TUBB4A, SHROOM4, CD1C, CD1B, MOB3B, RAI14, GPC4, TGM2, COL22A1, ACOT4, CLEC1A, SOBP, ARHGEF28, INHBA, CLDN1, CENPW, HES2, AK4, HSPG2, PODXL, PAPLN, CHDH, DIXDC1, KCNJ1, IL1RN, TMEM266, ATP2B2, HPGD, GALNT12, FBP1, TSKU, CAMP, CD1A, APOL4, EPS8L2, PPBP, ASAP2, CARMIL3, GPR153, TNC, ENO2, IL21R, MARCO, CPE, FGD5, GPX3, ADRA2B, BCAR1, CLEC6A, PHLDA3, CLU, NEDD8, CSF1, SLC12A8, ALDH1A2, CSRP2, PCGF2, DCLK2, FN1, FA2H, GIPC3, STAC, SEL1L3, MGAT3, DCSTAMP, ZBTB8A, HSPB7, CECR2, MYL9, DOCK3, MAP1A, TREML1, SLC27A3, ALOX5AP, PPFIBP1, TIE1, CXCR2, FBXO15, EGLN3, PTGDS, DNASE2B, ADAMTSL4, ITGB3, STEAP4, DKK2, PCOLCE2, SPSB1, CD101, RTKN, GPD1, MYO6, SPON2, DENND2B, PSAT1, NPR1, TMEM45B, ZBTB7C, CH25H, ALDH18A1, SEMA3C, CD1E, SDC2, SORT1, FABP5, SGMS2, C7orf57, S100A16, KRT79, AR, SPINT1, PALM2AKAP2, HSD11B1, PITX1, AQP3, MT1G, NCS1, PARM1, ITPRIPL1, COL6A2, PCBP4, CXADR, FLRT2, ENTHD1, IFNLR1, FHL1, CCL18, PKIA, GPT, PCARE, IGFBP2, SARDH, SPN, GJB2, TACSTD2, MT1E, MMP12, SUSD3, FAM124A, HOMER1, ANGPT4, GCHFR, NDRG2, RAP1GAP, UNC5B, CXCL5, SLAMF9, ACTA2, CCNA1
Column: elife-102659-supp1.xlsx-Table_S1-Unnamed_22

Genes (156): CMBL, AP2A2, TMEM37, NR3C2, MS4A6A, GSDMA, ARMC9, DDR1, TNFSF18, KLHDC8B, ITGA9, SRPX, HTR2B, ZNF433, PCDHGA10, TMEM119, PCDH12, ADCY6, DISP1, LACC1, ITPR2, TXK, ADI1, SLC22A23, PLXDC1, SLC9A9, SGPL1, SCN1B, OLFML2B, CCDC152, ACTRT3, LTC4S, BNC2, STAB1, LTBP2, NCF4, OTOA, SLFN12, GIMAP1, ADGRG6, COBLL1, CD28, SPICE1, CXCL12, INPP4B, FARP1, FZD2, FAXDC2, CCL4, KITLG, SERPINF1, LYVE1, GASK1B, KANK2, CCL2, SLC46A1, NFIA, TFAP2C, RND3, ABHD12, GAMT, JADE3, DLL1, PCSK4, PMP22, TBX1, IGF1, HRH1, MERTK, TGFBI, CLIC2, CRHBP, ABLIM3, CHIC1, ULK3, GIMAP5, SPTLC3, ZNF181, F2RL3, ZNF491, SLC18B1, SPATA7, AP1B1, APPL2, IGFBP4, FZD1, HTR7, SELENOP, CRACDL, ADAP2, ENTR1, MYO7A, TLR7, HGF, PKD1L3, WLS, RAB39A, SGPP2, MAPK12, KLHL13, MRO, SAMD4A, RBP1, ALK, METTL27, WWP1, SYT1, KCNMB4, NBL1, TLR5, CRYBB1, ITGAV, TMEM106A, LINC02798, CD163L1, EBI3, NBEA, BLVRB, MEF2C, PGBD1, TSPAN4, TNFRSF11A, GPR155, FOLR2, TBC1D14, MCC, LPAR6, CASKIN2, DNM3, SASH1, LGMN, PDGFB, NPL, CALML4, ZC3H12D, CD320, SLC38A7, SH3RF1, COL23A1, HTRA1, LGI2, LPAR5, INKA1, ITSN1, GFRA2, OLFML3, WDR81, CD14, PRSS36, NAIP, TPCN1, MMD, CTTNBP2, TLR3, TCF4, FCGBP
Column: elife-102659-supp1.xlsx-Table_S1-Unnamed_23

Paper: PMC12077879 (part 1 of 3)
